Gene lists read by software from the paper's tables and supplementary files (Rummagene). Names were converted to human gene symbols, whatever the organism studied; row order is not kept.

Genes (38): ACTB, ACTN4, ACTRT1, ADSL, ALCAM, ALDH2, ANXA5, ANXA8L1, BCAR3, BID, C10orf88, CAPZB, CDKN2A, CSK, DPYSL4, EIF2B3, FSTL1, GNA14, GSTP1, HIBADH, HORMAD1, HSPA1L, HSPA5, HSPA9, HSPB1, HSPD1, IFT74, IGBP1, KRT1, KRT13, KRT15, KRT17, KRT18, KRT5, KRT6A, KRT6B, KRT83, LRPPRC
Column: 1477-5956-10-11.nxml--BT-474_versus_184A1
Caption: additional confirmation to reduce the possibility of false positive identification (Additional file 2: Table S**1**)  List of unique proteins that were differentially expressed and formed the dataset for IPA analysis are listed along with the associated fold-change and p-valueGene SymbolLMNALMNB1MAP3K7MPP2MRPS35NME5NME7NQO2OPA1P4HBPAF1POLIPPFIBP1PPP1CCPRDX6PRKAR2APRPS1PRPSAP2PSMA3PSMB8RAB37RABIL1RMND1RNASE11SEMG2SEPT1SERPINB5SIKE1ST3GAL4TBCCTFB1MTRAP1TUBA1BTUBBA2AUCHL5VPS39YWHAZ

Genes (33): LYN, MCF2L, NDE1, P4HB, PCYT1B, PDE4D, PHB1, PIH1D1, PMM2, POLR3E, PPFIBP1, PPM1B, PRDX2, PRPSAP2, PSMB1, PSMC2, PSMC4, PSME1, PTER, RAB27B, RAB37, RAB3A, RGN, RNASE11, RNPEPL1, RRAS2, SACM1L, SERPINB5, SRSF9, TBCC, TPRG1, YWHAE, YWHAQ
Column: 1477-5956-10-11.nxml--Unnamed_2

Genes (37): AKT2, ALDH2, ANXA5, ANXA6, APOA1, ATP5F1B, BPNT1, CAPN11, CIP2A, CMPK1, CTNNA3, EEF2K, EEIG2, EIF2S1, EIF2S2, EIF3I, EVC, GDI2, GNB1L, GOLGA8F, GRK4, GSTP1, GTF3C4, HIBADH, HNRNPF, HSP90B1, HSPA4, HSPA5, HSPB1, HSPD1, KRT15, KRT17, KRT2, KRT24, KRT5, KRT6A, LCMT1
Column: 1477-5956-10-11.nxml--Unnamed_4

Genes (35): LMNA, LMNB1, MAP3K7, MPP2, MRPS35, NME5, NME7, NQO2, OPA1, P4HB, PAF1, POLI, PPFIBP1, PPP1CC, PRDX6, PRKAR2A, PRPS1, PRPSAP2, PSMA3, PSMB8, RAB37, RMND1, RNASE11, SEMG2, SEPTIN1, SERPINB5, SIKE1, ST3GAL4, TBCC, TFB1M, TRAP1, TUBA1B, UCHL5, VPS39, YWHAZ
Column: 1477-5956-10-11.nxml--Unnamed_6

Genes (73): ACTB, ACTN4, ACTRT1, ADSL, ALCAM, ALDH2, ANXA5, ANXA8L1, BCAR3, BID, C10orf88, CAPZB, CDKN2A, CSK, DPYSL4, EEF1G, EIF2B3, FSTL1, GNA14, GSTP1, HIBADH, HORMAD1, HSPA1L, HSPA5, HSPA9, HSPB1, HSPD1, ID1, IFT74, IGBP1, KRT1, KRT13, KRT15, KRT17, KRT18, KRT5, KRT6A, KRT6B, KRT83, LRPPRC, LYN, MCF2L, NDE1, P4HB, PCYT1B, PDE4D, PHB1, PIH1D1, PMM2, POLR3E, PPFIBP1, PPM1B, PRDX2, PRPSAP2, PSMB1, PSMC2, PSMC4, PSME1, PTER, RAB27B, RAB37, RAB3A, RGN, RNASE11, RNPEPL1, RRAS2, SACM1L, SERPINB5, SRSF9, TBCC, TPRG1, YWHAE, YWHAQ
Column: 1477-5956-10-11-S2.XLS-ID_summary-Unnamed_2
Caption: algorithm for additional confirmation to reduce the possibility of false positive identification (Additional file **2**)  Additional file 2Table S1. Identification summary of the differentially expressed proteins in 184A1-BT474 comparison showing the rank and score from two different algorithms used to search the protein database. Worksheet 2 shows the sequence coverage, peptide matches, number of mass values searched and the RMS error  Click here for file

Genes (72): ACTB, ACTN4, ACTRT1, ADSL, ALCAM, ALDH2, ANXA5, ANXA8L1, BCAR3, BID, C10orf88, CAPZB, CDKN2A, CSK, DPYSL4, EEF1G, EIF2B3, FSTL1, GNA14, GSTP1, HIBADH, HORMAD1, HSPA1L, HSPA5, HSPA9, HSPB1, HSPD1, IFT74, IGBP1, KRT1, KRT13, KRT15, KRT17, KRT18, KRT5, KRT6A, KRT6B, KRT83, LRPPRC, LYN, MCF2L, NDE1, P4HB, PCYT1B, PDE4D, PHB1, PIH1D1, PMM2, POLR3E, PPFIBP1, PPM1B, PRDX2, PRPSAP2, PSMB1, PSMC2, PSMC4, PSME1, PTER, RAB27B, RAB37, RAB3A, RGN, RNASE11, RNPEPL1, RRAS2, SACM1L, SERPINB5, SRSF9, TBCC, TPRG1, YWHAE, YWHAQ
Column: 1477-5956-10-11-S2.XLS-Up-Down_regulated-TOTAL_GENES

Genes (63): ACTB, ACTN4, ACTRT1, ADSL, ALCAM, ALDH2, ANXA5, ANXA8L1, BCAR3, BID, C10orf88, CAPZB, CDKN2A, CSK, DPYSL4, EEF1G, EIF2B3, FSTL1, GNA14, GSTP1, HIBADH, HORMAD1, HSPA1L, HSPA5, HSPA9, HSPB1, HSPD1, IFT74, IGBP1, LRPPRC, LYN, MCF2L, NDE1, P4HB, PCYT1B, PDE4D, PHB1, PIH1D1, PMM2, POLR3E, PPFIBP1, PPM1B, PRDX2, PRPSAP2, PSMB1, PSMC2, PSMC4, PSME1, PTER, RAB27B, RAB37, RAB3A, RGN, RNASE11, RNPEPL1, RRAS2, SACM1L, SERPINB5, SRSF9, TBCC, TPRG1, YWHAE, YWHAQ
Column: 1477-5956-10-11-S2.XLS-Up-Down_regulated-UNIQUE_GENES

Genes (41): ACTN4, ACTRT1, ADSL, ALCAM, ALDH2, ANXA5, ANXA8L1, BID, C10orf88, CAPZB, CSK, EEF1G, EIF2B3, FSTL1, GNA14, GSTP1, HIBADH, HORMAD1, HSPA1L, HSPB1, IGBP1, PCYT1B, PHB1, PIH1D1, POLR3E, PRDX2, PRPSAP2, PSMC2, PSMC4, PSME1, PTER, RAB27B, RAB37, RGN, RNPEPL1, RRAS2, SERPINB5, TBCC, TPRG1, YWHAE, YWHAQ
Column: 1477-5956-10-11-S2.XLS-Up-Down_regulated-DOWN-REGULATED

Genes (22): ACTB, BCAR3, CDKN2A, DPYSL4, HSPA5, HSPA9, HSPD1, IFT74, LRPPRC, LYN, MCF2L, NDE1, P4HB, PDE4D, PMM2, PPFIBP1, PPM1B, PSMB1, RAB3A, RNASE11, SACM1L, SRSF9
Column: 1477-5956-10-11-S2.XLS-Up-Down_regulated-UP-REGULATED

Genes (76): AKT2, ALDH2, ANXA5, ANXA6, APOA1, ATP5F1B, BPNT1, CAPN11, CIP2A, CMPK1, CTNNA3, EEF2K, EEIG2, EIF2S1, EIF2S2, EIF3I, EVC, GDI2, GNB1L, GOLGA8F, GRK4, GSTP1, GTF3C4, HIBADH, HNRNPF, HSP90B1, HSPA4, HSPA5, HSPB1, HSPD1, ID1, IL12A, KRT15, KRT17, KRT2, KRT24, KRT5, KRT6A, LCMT1, LMNA, LMNB1, MAP3K7, MPP2, MRPS35, NME5, NME7, NQO2, OPA1, P4HB, PAF1, POLI, PPFIBP1, PPP1CC, PRDX6, PRKAR2A, PRPS1, PRPSAP2, PSMA3, PSMB8, RAB37, RAB3IL1, RMND1, RNASE11, SEMG2, SEPTIN1, SERPINB5, SIKE1, ST3GAL4, TBCC, TFB1M, TRAP1, TUBA1B, TUBB2A, UCHL5, VPS39, YWHAZ
Column: 1477-5956-10-11-S3.XLS-ID_Summary-Unnamed_2
Caption: the possibility of false positive identification (Additional file 2: Table S1 and Additional file **3**)  Additional file 3Table S2. Identification summary of the differentially expressed proteins in 184A1-SKBR3 comparison showing the rank and score from two different algorithms used to search the protein database. Worksheet 2 shows the sequence coverage, peptide matches, number of mass values searched and the RMS error  Click here for file

Genes (75): AKT2, ALDH2, ANXA5, ANXA6, APOA1, ATP5F1B, BPNT1, CAPN11, CIP2A, CMPK1, CTNNA3, EEF2K, EEIG2, EIF2S1, EIF2S2, EIF3I, EVC, GDI2, GNB1L, GOLGA8F, GRK4, GSTP1, GTF3C4, HIBADH, HNRNPF, HSP90B1, HSPA4, HSPA5, HSPB1, HSPD1, IL12A, KRT15, KRT17, KRT2, KRT24, KRT5, KRT6A, LCMT1, LMNA, LMNB1, MAP3K7, MPP2, MRPS35, NME5, NME7, NQO2, OPA1, P4HB, PAF1, POLI, PPFIBP1, PPP1CC, PRDX6, PRKAR2A, PRPS1, PRPSAP2, PSMA3, PSMB8, RAB37, RAB3IL1, RMND1, RNASE11, SEMG2, SEPTIN1, SERPINB5, SIKE1, ST3GAL4, TBCC, TFB1M, TRAP1, TUBA1B, TUBB2A, UCHL5, VPS39, YWHAZ
Column: 1477-5956-10-11-S3.XLS-Up-Down_Regulated-TOTAL_GENES

Genes (69): AKT2, ALDH2, ANXA5, ANXA6, APOA1, ATP5F1B, BPNT1, CAPN11, CIP2A, CMPK1, CTNNA3, EEF2K, EEIG2, EIF2S1, EIF2S2, EIF3I, EVC, GDI2, GNB1L, GOLGA8F, GRK4, GSTP1, GTF3C4, HIBADH, HNRNPF, HSP90B1, HSPA4, HSPA5, HSPB1, HSPD1, IL12A, LCMT1, LMNA, LMNB1, MAP3K7, MPP2, MRPS35, NME5, NME7, NQO2, OPA1, P4HB, PAF1, POLI, PPFIBP1, PPP1CC, PRDX6, PRKAR2A, PRPS1, PRPSAP2, PSMA3, PSMB8, RAB37, RAB3IL1, RMND1, RNASE11, SEMG2, SEPTIN1, SERPINB5, SIKE1, ST3GAL4, TBCC, TFB1M, TRAP1, TUBA1B, TUBB2A, UCHL5, VPS39, YWHAZ
Column: 1477-5956-10-11-S3.XLS-Up-Down_Regulated-UNIQUE_GENES

Genes (46): AKT2, ALDH2, ANXA5, APOA1, ATP5F1B, BPNT1, CMPK1, CTNNA3, EIF2S1, EIF3I, GDI2, GNB1L, GRK4, GSTP1, HIBADH, HSPA4, HSPB1, IL12A, LCMT1, LMNA, MAP3K7, NME5, NME7, NQO2, OPA1, PAF1, POLI, PRKAR2A, PRPS1, PRPSAP2, PSMA3, PSMB8, RAB37, RAB3IL1, RMND1, RNASE11, SEMG2, SEPTIN1, SERPINB5, SIKE1, ST3GAL4, TBCC, TFB1M, UCHL5, VPS39, YWHAZ
Column: 1477-5956-10-11-S3.XLS-Up-Down_Regulated-DOWN-REGULATED

Genes (23): ANXA6, CAPN11, CIP2A, EEF2K, EEIG2, EIF2S2, EVC, GOLGA8F, GTF3C4, HNRNPF, HSP90B1, HSPA5, HSPD1, LMNB1, MPP2, MRPS35, P4HB, PPFIBP1, PPP1CC, PRDX6, TRAP1, TUBA1B, TUBB2A
Column: 1477-5956-10-11-S3.XLS-Up-Down_Regulated-UP-REGULATED

Paper: PMC3305585
